Gene lists read by software from the paper's tables and supplementary files (Rummagene). Names were converted to human gene symbols, whatever the organism studied; row order is not kept.

Genes (159): MLKL, CHMP5, STAT6, STAT3, STAT5A, AIFM1, CHMP7, CHMP1B, FAS, TICAM1, PPIA, CHMP3, TRPM7, CAMK2A, BIRC3, PYCARD, TNFRSF10A, CASP1, IFNAR1, H2AC20, HSP90AB1, PLA2G4A, IFNA8, FTL, H2AC17, CHMP4A, RIPK3, H2AC4, RIPK1, STAT2, IFNA14, IL1A, CHMP2A, TNFRSF1A, IFNG, TRAF5, H2AC12, BCL2, IFNA6, HSP90AA1, H2AB2, IFNA17, VPS4A, MAPK10, CYLD, CAPN1, SLC25A6, PLA2G4E, VDAC3, H2AC7, TLR4, PYGM, GLUD2, CHMP1A, IFNA16, GLUD1, TICAM2, VDAC1, IL33, PGAM5, GLUL, JAK2, CHMP2B, TNFAIP3, FTH1, H2AC19, CAMK2D, STAT1, H2AX, IFNB1, FADD, VPS4B, H2AC11, XIAP, CAPN2, H2AC16, DNM1L, IFNA13, MACROH2A1, H2AC1, CHMP6, IFNA2, SLC25A31, H2AJ, ALOX15, CHMP4B, H2AC13, PYGL, H2AC6, H2AC25, HMGB1, RNF31, CASP8, PLA2G4F, H2AZ1, NLRP3, STAT5B, BAX, TRAF2, TLR3, SPATA2, TNFSF10, IFNGR2, SPATA2L, BID, H2AZ2, IFNA5, VDAC2, PYGB, H2AB3, MACROH2A2, JMJD7-PLA2G4B, H2AB1, IFNGR1, SMPD1, H2AC8, PPID, IFNA7, FASLG, TYK2, BIRC2, RBCK1, TNFRSF10B, IRF9, TRADD, IFNA1, H2AC15, STAT4, SQSTM1, H2AC14, CYBB, RNF103-CHMP3, SLC25A4, ZBP1, USP21, PARP1, MAPK8, IL1B, SHARPIN, IFNA10, PLA2G4D, PLA2G4B, FAF1, IFNAR2, IFNA21, H2AC18, EIF2AK2, IFNA4, SLC25A5, MAPK9, JAK1, PLA2G4C, CHMP4C, TNF, H2AC21, JAK3, CAMK2B, CAMK2G, CFLAR
Column: mmc1.xlsx-Sheet1-NRGs

Paper: PMC11215264
